Source: Rummagene, which extracts columns of genes from supplementary tables. Genes are given as human symbols even where the study used another organism, and not in the table's order.

Genes (11): BBS9 C12orf57 C2 C3 C4A C5 C6 C7 C9 PLAC8 SUPT20H
Column: pc4c00082_si_001.pdf-2-Carbon

Paper: PMC11863155
